Paper: PMC8641083
Source: Rummagene, which extracts columns of genes from supplementary tables. Genes are given as human symbols even where the study used another organism, and not in the table's order.

Column: SCT3-10-1680-s002.docx-0-Ontology_term_i_e_biological_processes
Caption: stimulation,” and “cell migration,” with no significant differences among them (Figure 3A). Supplementary Table **2**  Supplementary Table 2. Gene ontology term frequency. ANG, angiogenin; ANG‐2, angiopoietin‐2; BDNF, brain‐derived neurotrophic factor; DKK1, Dickkopf‐1; EMMPRIN, extracellular matrix metalloproteinase inducer; CD105, endoglin; FGF19, fibroblast growth factor 19; GROα, growth‐regulated oncogene‐alpha; HGF, hepatocyte growth factor; IFNγ, interferon γ; IGFBP3, insulin‐like growth factor‐binding protein 3; IL1α, interleukin 1 alpha; IL8, interleukin‐8; KLK3, kallikrein‐3; OPN, osteopontin; PTX3, pentraxin‐3; RETN, resistin; SDF1α, stromal cell derived factor 1 alpha; PAI1, plasminogen activator inhibitor‐1; TSP1, thrombospondin‐1; uPAR, urokinase‐type plasminogen activator receptor  Click here for additional data file
Genes (13): RETN, SERPINE1, CXCL8, ANG, SPP1, HGF, KLK3, PTX3, BDNF, DKK1, IGFBP3, OCA2, FGF19
